Paper: PMC7920993
Gene lists read by software from the paper's tables and supplementary files (Rummagene). Names were converted to human gene symbols, whatever the organism studied; row order is not kept.

Column: Table_1.XLSX-Sheet1-genesymbol
Caption: genes in the brown module and uncovered 95 genes that correlated with OC prognosis (**Supplementary Table 1**)  Click here for additional data file
Genes (57): CCR7 APOL4 VSIG4 PTGER2 FCRL3 CYP24A1 CD38 RARRES1 CH25H DHRS9 SLAMF7 LMTK3 IRF4 CHRNA4 PI3 RASSF8 GRIN2D IGLL1 SLAMF1 FCRLA GZMB CXCL9 IL27RA TCHH PRSS16 FCRL2 CD79A CD3G ADGRE3 JCHAIN TMIGD3 TNFRSF17 CD40LG FCRL5 ALOX5AP LAX1 ADGRG7 MS4A1 IFNG PADI2 ADAMDEC1 ENAM RAMP1 ALDOC NTN1 SLC46A2 GBP5 TREM1 EDNRB PLA2G2D IL34 ZBTB16 ATP1A3 CXCL13 MATK FMO2 SULT2B1
